Paper: PMC6084494
Gene lists read by software from the paper's tables and supplementary files (Rummagene). Names were converted to human gene symbols, whatever the organism studied; row order is not kept.

Column: zjev-7-1505403.nxml--Gene_name
Caption: A, B, 22 exhibited amplifications or deletions in both PC3 cells and PC3-derived L-EVs (**Table 1**)  Genes commonly altered in mCRPC were equally amplified or deleted in both PC3 cells and PC3-derived L-EVsGPR39RESTSMAD1PPARGC1BSKP2CYP11B1PTK2KLF10MYCWISP1ZEB1PTENCUL5FAR2KRASSMRTUBE3BAKT1TIMM9TP53BP1UBE3ACDC27MAP3K3SP6WNT3THOC1USP14ROCK1MUC16KLK4ACPT
Genes (31): ACP4, AKT1, CCN4, CDC27, CUL5, CYP11B1, FAR2, GPR39, KLF10, KLK4, KRAS, MAP3K3, MUC16, MYC, NCOR2, PPARGC1B, PTEN, PTK2, REST, ROCK1, SKP2, SMAD1, SP6, THOC1, TIMM9, TP53BP1, UBE3A, UBE3B, USP14, WNT3, ZEB1
